Paper: PMC12293165
Source: Rummagene, which extracts columns of genes from supplementary tables. Genes are given as human symbols even where the study used another organism, and not in the table's order.

Column: cancers-17-02354.nxml-Table_5-Target_s
Genes (5): ATR BRAF ERBB3 EGFR KRAS
